Paper: PMC7605437
Source: Rummagene, which extracts columns of genes from supplementary tables. Genes are given as human symbols even where the study used another organism, and not in the table's order.

Column: 41436_2020_Article_900.nxml--Unnamed_0
Caption: category for absence from databases with a zero as follows: 0: absent from database; **1**  Annotation of 17 known pathogenic variantsGeneRETPTENKCNQ1MYBPC3MYL2BRCA2BRCA1DSC2DSG2LDLRRYR1
Genes (11): KCNQ1 MYL2 BRCA2 MYBPC3 RET DSG2 BRCA1 LDLR PTEN DSC2 RYR1
